Paper: PMC8182944
Gene lists read by software from the paper's tables and supplementary files (Rummagene). Names were converted to human gene symbols, whatever the organism studied; row order is not kept.

Column: 41021_2021_Article_192.nxml--Target
Caption: (∼22 nucleotides) involved in regulation of their target mRNAs through translation suppression or degradation [**1**]  All of the miRNAs associated with cisplatin (CDDP) resistance in gastric tumor cellsmiR-198METPTENAKT3miR-505mTORERBB2VEGF-CCYLDNFKBIBCCL22MAPK3ATG5miR-30bBIRC5miR-618AEG1, BCL2BCL2, CCND1IGF1R and BCL2RAB12, AKAP1SRSF2ZEB2miR-128ZEB1SNAI1, VIMDEDDMDR1miR-126miR-34aSIRT1AURKBmiR-646PDK1DDR1SOX9CASP3 and CDH1miR-802ANXA2FBXW7ADAM10TMED3miR-218ERCC1 and ERCC4miR-1200
Genes (23): CCL22, DDR1, ADAM10, FBXW7, SOX9, BIRC5, ZEB2, ZEB1, ANXA2, CYLD, PTEN, PDK1, SRSF2, DEDD, AKT3, TMED3, SIRT1, ATG5, ERBB2, NFKBIB, MET, MAPK3, AURKB
